Source: Rummagene, which extracts columns of genes from supplementary tables. Genes are given as human symbols even where the study used another organism, and not in the table's order.

Genes (14): ACTB ACTG1 ALDOA ELAVL1 HSPB8 LDHA LDHB PA2G4 PGK1 PIK3IP1 PRDX1 PRDX2 PRDX4 SPAG1
Column: 13046_2024_3054_MOESM1_ESM.docx-0-Table_S1_The_top_20_abundant_proteins_specifically_bound_to_PDE5A-500aa_identified_by_LC-MS_MS_analysis_1

Paper: PMC11040784
